Gene lists read by software from the paper's tables and supplementary files (Rummagene). Names were converted to human gene symbols, whatever the organism studied; row order is not kept.

Genes (7): ELF1, ELF3, ELF4, ETV3, GABPA, GABPB1, SRF
Column: mmc7.docx-0-Transcription_Factor
Caption: Supplementary data 7

Genes (7): CRHBP, EREG, HAPLN1, PRRT1, SLITRK4, SRGN, WNT5A
Column: mmc8.docx-0-DEGs
Caption: Supplementary data 8

Paper: PMC7352056
